Paper: PMC8159740 (part 5 of 6)
Source: Rummagene, which extracts columns of genes from supplementary tables. Genes are given as human symbols even where the study used another organism, and not in the table's order.

Column: 41380_2019_563_MOESM12_ESM.xlsx-AD-gene
Caption: have resorted to datamining of hippocampi, DLPFC and fusiform gyri public RNA-seq databases (Tables **S4**)  Supplemental Table S4
Genes (133): ST8SIA3 MON2 REEP6 GRN PRR3 AP5M1 RABGAP1 ATAD3B FBXO11 MRPS7 DHX8 CAPN1 ACSL3 LUC7L3 NGLY1 LRP12 SCN2A RYR2 BBX RPS6KL1 RNF213 TNKS2 TMEM25 PALS1 PRRC1 NDUFB5 NALCN UNC80 TRIM28 CHST12 RAB3GAP1 PRRC2C JMY DYRK1A RANBP2 HLA-DRB1 PHF3 MAP3K13 SLC4A8 KCNJ3 DMXL1 SPG7 UTP14C RASGRP1 MDC1 UTP4 TOM1 TSFM ANO3 ZMYM4 GPR137C FBXO34 AP2M1 MFSD6 ST18 MCF2L CABIN1 KCNN2 USP42 RAB26 SYNM ZNF430 LAP3 CFLAR NOL4L STX16 CDK5RAP3 ABHD10 ENDOD1 MMP17 ZRANB1 IGF2R SMAP1 PRMT7 SLC35G2 CHKB SENP5 RNF112 GLIPR2 ITGA6 LTBP4 MAP3K10 UBAP2 EML1 CYBB RPL27A RBM27 IL12RB2 PLXNC1 CHST11 OGT LARP7 ZNF510 VPS13D CCSER2 PCLO FBXO44 PCDHGA4 PPP2R3C JAK2 PPP4R4 RALGAPB GFUS AKAP9 HSF4 NFAT5 H1-3 MEGF8 CNDP1 LMTK2 FER ARHGEF7 UNC79 POR PIKFYVE CDKL5 ITM2C SPTLC2 IPO13 SSH1 RPE TCEAL4 SAMM50 PKP4 AKAP13 RNF181 CEP170 LRRK2 CUL7 SCYL1 DNAJC13 MITD1 DNAJC1

Column: 41380_2019_563_MOESM12_ESM.xlsx-Control-gene
Caption: have resorted to datamining of hippocampi, DLPFC and fusiform gyri public RNA-seq databases (Tables **S4**)  Supplemental Table S4
Genes (161): INPP1 DNAJC10 ITSN1 DIP2B SLC32A1 GPS1 HLA-DRB1 SPRED1 SMG7 RLF VPS50 TMEM178A SLF1 TENM2 RAMP1 INPP5F NDUFA13 TANC2 TLE1 KDM6A NR1D2 RGS12 SELENOI VPS45 CEP170B CA2 SOX9 MTO1 P2RX5 ZBTB41 ARF6 ARHGEF17 LRP3 NBPF12 HEATR5B RMND5B SHMT2 MAPK8IP3 PPP4R1 CPSF1 ZFAND3 UBA1 SNX10 IARS1 MAST2 ATP11A SIN3B SPPL2B APBB2 VPS26B EIF4A3 SMYD4 SPIDR RBL2 PHF3 NF1 CHMP6 CLTC HLA-DPB1 GRN YTHDF1 ACADM ABAT LMNA TDRD7 ABCF1 SMARCAL1 QTRT1 BRPF1 GSTO1 ARL2BP UBE3C CSGALNACT2 DHX9 SPEN PTPRF ARHGAP31 METAP2 STIM1 ZSWIM6 SGPP2 RING1 HOOK3 NUDT16 ZC3H14 CACNA1C ITPR1 SLC44A1 SPNS2 MYT1L ATP6V0A1 LUZP1 BACH1 ATPSCKMT DAGLA SCYL1 RBM23 TRAFD1 RBPJ SNRPC XPO7 PTPRU CYLD MAP1A NPTX2 RPS6KA5 TRMT10C BEST1 TMEM8B CRIM1 BBS5 PPP1CB ATP8B2 ZMIZ2 TMX2 KDM3A DKC1 NFE2L1 SYNE1 SEC24B MAP3K4 REPIN1 TCEAL4 KIAA1586 ATRN CNTNAP1 DIPK1B KLHL5 DAAM2 SEC14L2 NFYA KALRN BASP1 HGSNAT ZFX CAST ZGPAT SUPT3H ACADVL ATXN2L PCDHGA12 MAGI3 GSTP1 B4GALNT4 KIAA0586 ZSWIM8 RNF180 HTT SLC5A3 SMPD1 ZNF234 MAP3K13 KCNAB2 ARHGEF10 EXT2 RIMS2 RIOX1 BBOX1 IARS2 CCDC137 UBE3B

Column: 41380_2019_563_MOESM12_ESM.xlsx-AD_Control-gene
Caption: have resorted to datamining of hippocampi, DLPFC and fusiform gyri public RNA-seq databases (Tables **S4**)  Supplemental Table S4
Genes (224): ZBTB47 SATB2 ATM FBRS ELP3 KNDC1 HLA-A KDM3B RAB10 ZNF644 GAD1 NFX1 CPEB4 TMOD1 CNDP2 SIRPA IFT122 ARPC2 HS6ST3 EIF2AK4 CTR9 ZNF233 DROSHA CSTF1 TTR PLRG1 POLH FNBP1L HPS6 SLC4A8 RAD50 RYR2 MAOA KAZN TTBK1 TNFAIP1 RUNDC3A NF1 DOP1B ANKRD6 BLTP1 ZFX AFDN ADGRB1 NECTIN3 NEDD4L RETREG1 OSTM1 SPTBN4 TSN UBAP2L MGAT3 TRA2A ABCC1 SCNM1 EIF3L IDI1 CPT1C BNIP2 MRPL45 FAM120B NOL7 MTA3 HLA-DRB5 MAPKAPK3 MORC3 SON PLAAT4 MTUS1 RBMX MAN2A1 RPGRIP1L AIFM1 ABLIM3 OGT MINK1 ADGRV1 GPRIN1 MEGF8 CMTR1 BRSK2 DNAJC10 CALD1 C2CD2L RBM5 ACSL4 MAP2K4 IBTK LUC7L3 GANAB GLRX2 ATRN SYNE1 PLEKHM2 TBC1D15 RACK1 SLC12A5 NDST1 DCC PLBD2 ARL13B SFXN1 BTBD8 PCNT HIF1A RPRD2 RANBP1 FHOD3 LRRCC1 PHACTR4 ZRANB1 ADNP ALMS1 TRAPPC11 BSN INTS10 HABP4 GABRG2 CMAS PPP2R5D FAM135A MGRN1 HLA-B APC2 ZMIZ1 SV2B JAM3 CAPN2 MAP3K13 SLC71A1 SLC4A10 PRRC2B EDC4 MAP1S CNTNAP4 VPS13D KIFBP BTBD7 ACSL3 ATP6AP1 KNOP1 PCCB CAST CRLF3 FRYL MGA KIAA1549L DNAJC6 SDC4 PWWP2A VPS41 FAT3 TYW1 ALDOA POLR2A PRKCD SLC1A3 NCOA1 SMARCA4 TENM3 SH3GL3 USP10 DDX1 NMD3 AKAP11 RASL10B RAI1 PDK2 CDKN1B SGSM1 RBM14 ZSWIM8 USP9X AKAP13 CENPC STARD3NL PSMD3 SETD5 KIAA0232 HERC3 SLAIN2 CORO2B RIMS1 MAGED1 ABL1 FLNB TUSC3 PHF20 UPF1 YTHDC2 GABRA1 SBNO1 NELL1 GINM1 MAP3K10 SETD3 CRELD2 SAMM50 CERS6 GRIK2 RNF103 BMI1 ECHDC1 ADGRA1 ASAP2 CNNM3 TRIP12 GALNT15 PSMA6 RPL10 TTYH3 KALRN PHF1 AMPD2 WDR43 JKAMP POLR1D TRAPPC10 DYNLRB1 CHL1 NCAM1 AMZ2 ATAD3B ANK2

Column: 41380_2019_563_MOESM12_ESM.xlsx-OMIM_AD_AD_Control-https_www_omim_org
Caption: have resorted to datamining of hippocampi, DLPFC and fusiform gyri public RNA-seq databases (Tables **S4**)  Supplemental Table S4
Genes (105): CAPN1 GANAB USP9X TUSC3 TRAPPC11 CHST11 DNAJC6 RBMX IFT122 SPTBN4 IGF2R NGLY1 TRIP12 PCNT CAST AKAP9 CPT1C SPTLC2 FBXO11 CDKN1B KALRN PCCB CDKL5 CHKB REEP6 ATP6AP1 LTBP4 OGT OSTM1 RANBP2 NF1 DCC ALDOA NEDD4L ZNF644 ACSL4 GAD1 HSF4 TSFM POR ABL1 JAK2 RPL10 MAOA TENM3 SON GRIK2 ADNP NALCN EIF2AK4 PIKFYVE RAI1 SYNE1 RPGRIP1L RIMS1 DYRK1A APC2 MEGF8 SCN2A UNC80 CUL7 PPP2R5D GRN SLC1A3 ALMS1 CYBB AMPD2 LRRK2 SMARCA4 NDST1 ARL13B HLA-A STX16 HPS6 LARP7 RETREG1 FLNB RYR2 SLC12A5 VPS13D ANK2 TTR RAD50 POLH AIFM1 PRKCD ADGRV1 PSMA6 RAB3GAP1 POLR1D BLTP1 GABRG2 SATB2 SCYL1 JAM3 SETD5 ANO3 MRPS7 RNF213 ATM ITGA6 GABRA1 PCLO EML1 PRMT7

Column: 41380_2019_563_MOESM11_ESM.xlsx-Olfactory_bulb-Unnamed_6
Caption: To extend and validate the findings for ADNP in the olfactory bulbs (Table **S3**)  Supplemental Table S3
Genes (486): DNAH7 BSDC1 ARHGAP5 NKAP PPM1G CYTH1 ZBTB47 ZBTB4 ACSL3 SYNM DONSON CPE CAPN2 SULF2 ROCK1 SDC3 ABR ERC1 SIRPA RERE ACADVL AHI1 DENND5B PBX1 GABRG2 BGN SMARCC2 CTTN AHNAK YLPM1 MAP1B ZFP91 WAPL ATP6V1D HIVEP2 CTR9 SEPTIN8 SYF2 CSNK2A1 ZC2HC1A CEP63 PLCB1 BNIP2 APC SRSF5 CWC27 PRPF39 DDAH1 RSF1 SELENOS FRA10AC1 RRAGD CCDC186 ZHX1 OXSR1 SEPTIN7 TRIO TM9SF2 LSM14A LIMCH1 HECTD1 FAM184A HLA-B MLH3 SZRD1 NIN PTPRZ1 GLG1 AKAP9 ESF1 FAM193A GABARAPL1 KIF3A UFL1 EIF3A WASL COX6B1 USP16 ZC3H6 CNOT4 PHC2 ARCN1 CDYL R3HDM1 TSPYL2 DROSHA ANKIB1 RGL1 CD44 KTN1 GAP43 LMBRD2 PCNT TPM3 NSMF PEA15 ZC3H13 SLU7 IL6ST STAT2 ANK3 DNAJA2 HSPA9 TRAPPC8 NEBL ROCK2 SMU1 HNRNPR PRR12 KIAA0408 MSH3 MED4 BPTF NDUFB10 PCDHAC1 MON2 FERMT2 TOP2B DNAJC2 ITPRID2 KCNB1 BLTP1 STK38 RABL6 DLG4 AKAP12 COPS2 ATP6V0A1 CHMP3 OFD1 B3GAT1 MAP1A HNRNPH2 ELL2 ANXA5 WDR33 TUT7 TJP1 PHIP PRRC2C CCNL1 ALMS1 DDX21 PAGR1 PDE1C ITGAV ATF7IP USP47 ANKRD12 UBE3C ZNF33A UBA1 CENPC THRA NDRG4 MED13 RBM25 FOXJ3 PGRMC2 TACC1 CSGALNACT2 CTNND2 CPEB4 ASPH H3-3B RAB11FIP2 EIF5B NRDC CCDC112 SYT1 ASH1L NAA15 PLEC CANX MAP2 DMTF1 VMP1 SLC30A9 DDN FAF1 N4BP2L2 AMOTL2 DST PTPRF SLC8A1 HMGN3 HES1 PEG3 SECISBP2L NR2C2 URI1 TAOK1 MNS1 H1-4 MAPKAP1 PODXL2 SRRM2 ATN1 MACF1 BAZ2B RBM26 CCDC88A APBB1 SLC25A4 SCLT1 PRDM2 AKAP1 NASP CLIP1 ANKRD11 RAPGEF6 FH PPIL4 CHD3 KAT6B PNMA8A UBR5 ELP1 HLA-DPB1 ZFR SEPTIN3 NSD3 LZIC COPA TRIM52 OSBPL9 CEP290 RPN2 SUGP2 SBNO1 CFL1 CDC40 ZFP36L1 RPL10 HOOK3 GABBR1 SMARCA5 OSBPL8 PTTG1IP DYNC1H1 KIF1B NUMA1 PRUNE2 GOLGB1 DCTN1 PACS2 STAG3 TTYH1 HLA-A PPFIA1 ZC3H15 PARP1 RPAP3 CLTA FEZ1 EPN2 USO1 ZFYVE16 NPL CCP110 ZFC3H1 KIF1A COX4I1 KMT2A CHD8 AARS1 LMO7 TP53BP1 EDF1 PRKDC GCC2 RASSF4 IFT74 PRPF19 SIK3 STAG2 CACYBP CCDC181 AHCYL1 APPBP2 NAP1L2 ADNP ARHGAP21 PITPNB C11orf58 DDX27 ROBO1 BCAN CREBRF PNMA1 GRIA2 TCEAL5 ZHX3 RNF168 MEF2D VPS13D KIF5B CSRP1 SNX14 MTSS1 ZNF117 BEND6 SCAMP2 ENO1 TCERG1 UBE4A MAPK8IP2 MORF4L2 SMARCA2 HIPK3 GRIPAP1 HNRNPK TMX4 ADAM23 PTPN11 DTNA USP48 SP3 BMAL1 KIAA0232 PHF20L1 DRC11 LMAN1 SIPA1L1 BLTP2 ATRX ITPR1 LPIN1 CD63 PALLD ITGB1 H2AC20 GGNBP2 GATM ILF3 NCOA1 ATOSA TRIM9 KIZ VCP PFKFB3 TRIP12 DKK3 IPO5 CEP104 RABEP1 DICER1 NOL8 RTN3 TBCA CAP1 MDH1 GBP3 CD74 NCOA7 PDE4DIP PSMD1 ACSL6 FXR1 CHD4 ACBD6 RNF214 FGFR1OP2 HYPK SUPT16H PCM1 GIGYF2 CERK RAPGEF2 LENG8 GUCY1B1 ARL8B AKAP11 PICALM OGFRL1 LRRC49 MBNL2 RASGRF1 SLC14A1 FNDC3A NDUFA10 DDX17 CCDC91 HNRNPU FMR1 WNK2 STARD7 SLC1A2 MGAT5 REV3L TPR KIF5C MAP7D1 HYOU1 CALR TAGLN3 CALM1 METAP2 HSPA8 SLC39A6 CPLANE1 NCOR2 AP2B1 ECH1 DAAM1 OXR1 ARID1B KATNAL1 CNDP2 TBC1D15 PRPF3 NCKAP1 TSHZ1 NCOA2 UQCRB ACOT13 YWHAH ANK2 PTPRD CYP1B1 GABRG1 IGFBP7 SETBP1 NAV2 RTF1 PPP1R9B C3 RAB14 RBM17 VPS41 H2AZ1 EIF2AK1 DLGAP1 PPP1R12A FBXL5 PHF11 VPS13C PTP4A2 EIF2S2 NFE2L1 CDC42BPA IWS1 HSPB8 HLA-DRB1 PHF3 HMBOX1 CP ANKRD17 KARS1 LRRC8A PPM1B ADD3 TIAL1 SERPING1 SUPT6H RAB6A CCDC66 MAN1A2 ETNPPL U2SURP SYNE1 ITM2C GRAMD2B PNMA8B CLASP1 AKAP6 BNIP3L ADD1 KCNMA1 OSBPL11 TARS1 MYH10 VDAC1 NKTR BMPR2 MAOB DOCK11 RETREG1 DNAJB4 MSANTD4 LPIN2 BRWD1 BOD1L1 NR2F1 HEPACAM DNAJB14

Column: 41380_2019_563_MOESM11_ESM.xlsx-Control_only-gene
Caption: To extend and validate the findings for ADNP in the olfactory bulbs (Table **S3**)  Supplemental Table S3
Genes (204): RABEP1 TARS1 BAZ2B DDX17 NCOR2 PEA15 CREBRF GIGYF2 PACS2 AKAP12 HNRNPU CALR IGFBP7 ROCK2 HES1 U2SURP FAM193A PRKDC FAF1 PICALM YWHAH APPBP2 DNAH7 DDX27 ATN1 LRRC49 CDYL PNMA1 PPM1B TOP2B FRA10AC1 SLC39A6 CSRP1 ALMS1 NCOA7 BMAL1 GABRG2 AKAP9 ZFP91 HIPK3 SLU7 LIMCH1 DMTF1 CEP63 TTYH1 LMO7 GABBR1 BGN NFE2L1 ARCN1 RTF1 ZFC3H1 HIVEP2 TAOK1 PCNT ANK3 ASPH OSBPL9 KIF1B NUMA1 CTNND2 TCEAL5 TBCA FAM184A KAT6B MLH3 DAAM1 RBM17 ITPRID2 ZC2HC1A PRR12 ZBTB4 ADD1 FEZ1 BOD1L1 SUPT6H C11orf58 UBE4A GOLGB1 NDUFB10 SDC3 CHD3 FBXL5 SIPA1L1 PLCB1 EPN2 DYNC1H1 PSMD1 PRDM2 COX6B1 NEBL ETNPPL RNF168 MTSS1 DNAJB14 RERE HYPK STK38 USO1 BEND6 GRIPAP1 CANX ZFP36L1 NKAP CD74 ZC3H13 CPE CCDC88A AHNAK HNRNPK TJP1 TM9SF2 FNDC3A DLG4 PPFIA1 HMGN3 CSNK2A1 DCTN1 ATP6V0A1 GRAMD2B NCOA2 SCLT1 HSPA9 PTP4A2 LMBRD2 MACF1 RGL1 LRRC8A KCNMA1 PITPNB HLA-DPB1 GLG1 EIF2S2 KIF5B USP48 MAP1A ACSL3 UBA1 PFKFB3 OXR1 NDUFA10 SERPING1 CYP1B1 ATF7IP HOOK3 APC MYH10 NPL PRPF39 HNRNPH2 ANK2 MAPKAP1 SEPTIN3 COX4I1 LPIN1 PHF20L1 NRDC PTTG1IP ACSL6 URI1 PGRMC2 HMBOX1 PHF3 SLC1A2 DENND5B BMPR2 CHMP3 B3GAT1 NOL8 AP2B1 SEPTIN7 FERMT2 PHF11 DROSHA ENO1 SMU1 PPP1R12A SIK3 ITGB1 ITGAV DST R3HDM1 PLEC PRUNE2 PTPRD PTPN11 PDE4DIP GRIA2 ITM2C THRA NSMF TPR GBP3 VDAC1 MAPK8IP2 KIF5C RBM25 TP53BP1 VPS13C CLTA ATP6V1D MSANTD4 TRIM52 RASSF4

Column: 41380_2019_563_MOESM11_ESM.xlsx-AD_Control-REF
Caption: To extend and validate the findings for ADNP in the olfactory bulbs (Table **S3**)  Supplemental Table S3
Genes (7): TGM2 TBXT FLVCR2 GC QPCT ASAH1 GUCY2C

Column: 41380_2019_563_MOESM11_ESM.xlsx-AD_Control-gene
Caption: To extend and validate the findings for ADNP in the olfactory bulbs (Table **S3**)  Supplemental Table S3
Genes (159): H3-3B PDE4DIP TSPYL2 SMU1 OSBPL8 SLC30A9 PEG3 RSF1 CFL1 TCERG1 BPTF TAGLN3 SIRPA MAP1A NSD3 PPIL4 SBNO1 DDX21 PRPF19 EIF3A CWC27 RAB11FIP2 AHI1 RPAP3 EIF5B ANXA5 DNAJB4 KMT2A ARCN1 ELP1 GRIA2 REV3L SELENOS IWS1 RTN3 ADD3 RABL6 STARD7 SCLT1 KIF1B CERK KCNMA1 FBXL5 PRRC2C MORF4L2 MBNL2 TRIM9 ACOT13 STAG2 TRIP12 WDR33 PBX1 ILF3 ZC3H6 CENPC PCNT UBR5 OFD1 HLA-B YLPM1 SYF2 VPS41 PRPF3 NR2C2 CLIP1 RPL10 CEP290 DOCK11 IPO5 SRRM2 C3 SRSF5 MACF1 PHF3 KIF3A ECH1 MSH3 PPM1B AARS1 ZBTB47 TPM3 KAT6B WAPL CDC40 CHD8 BSDC1 MAP1B SULF2 HLA-A NSMF NUMA1 CCDC112 CYTH1 APC PNMA8A ANKRD12 HYPK KIAA0408 TPR MNS1 CTR9 DTNA DDX17 VMP1 ZFYVE16 OXSR1 SLC14A1 KIF5C ZFR GUCY1B1 UQCRB SECISBP2L RPN2 RAPGEF2 PARP1 LMAN1 PRUNE2 RBM26 EDF1 APBB1 STAT2 ZC3H15 ACBD6 HSPB8 MED13 NDRG4 SNX14 R3HDM1 BCAN DYNC1H1 CPLANE1 ADNP ROCK1 ZNF33A KTN1 DLGAP1 BLTP1 RAB14 CCDC181 NAA15 HLA-DRB1 H1-4 FOXJ3 VPS13C TRAPPC8 ADD1 WASL ROBO1 HECTD1 HYOU1 TACC1 PHIP AMOTL2 FGFR1OP2 RBM17 ZHX1 TBC1D15 FAM184A RAPGEF6

Column: 41380_2019_563_MOESM11_ESM.xlsx-AD_only-gene
Caption: To extend and validate the findings for ADNP in the olfactory bulbs (Table **S3**)  Supplemental Table S3
Genes (228): LENG8 DST MAP1A CCDC88A MAPK8IP2 ELL2 ZC3H13 PPM1B CNDP2 ANKRD12 STARD7 NCKAP1 HEPACAM SEPTIN8 AHCYL1 MAP2 ANK2 KARS1 DNAJC2 TRIO R3HDM1 GABBR1 CAPN2 WDR33 PDE4DIP LSM14A HECTD1 CALM1 TP53BP1 FAM193A VCP N4BP2L2 BLTP1 SLC25A4 HSPA8 GGNBP2 PDE1C SLC1A2 PPM1G GABRG1 ABR DONSON SMARCC2 MAP1B WASL GCC2 TTYH1 CHD4 ZNF117 ZFR FH NR2F1 CACYBP ACOT13 TUT7 DENND5B SLC8A1 PPP1R9B RPAP3 BNIP2 PHC2 DKK3 ATP6V1D AP2B1 SYNM IL6ST TAGLN3 BSDC1 DDAH1 DMTF1 TACC1 CP SUPT16H SP3 GAP43 ATRX ESF1 PPFIA1 MED4 BRWD1 TIAL1 RBM17 UBE3C VPS41 OSBPL11 BNIP3L PAGR1 KIAA0232 AKAP6 ADAM23 RETREG1 KIF1A MON2 CAP1 CEP104 KIF1B ARID1B PALLD NIN CNOT4 PCM1 H2AZ1 OGFRL1 GRIA2 COPA MAOB TRIP12 GLG1 ROBO1 NUMA1 RNF214 BLTP2 VPS13D FXR1 CCDC66 TBC1D15 AKAP11 ZFP36L1 PLEC ACADVL PTPRZ1 WNK2 NAV2 HYPK FMR1 CPEB4 RBM26 PNMA8B ANKIB1 HIVEP2 USP16 CTTN EIF3A SCAMP2 H2AC20 NAP1L2 ASH1L SUPT6H CD44 SZRD1 GABARAPL1 ZHX3 ANKRD17 YLPM1 PHIP FOXJ3 METAP2 CCP110 ATN1 LZIC EIF5B SYT1 ITPR1 SUGP2 HNRNPR RBM25 MEF2D LPIN2 KMT2A PRPF19 GATM IPO5 RAB6A KIZ APC SIPA1L1 MGAT5 KCNB1 DDN COPS2 KTN1 PCDHAC1 NASP ARHGAP5 AKAP1 ANK3 ARHGAP21 ARCN1 CCDC186 ARL8B CFL1 DICER1 DNAJA2 PTPRF IFT74 MAP7D1 DRC11 SLU7 USP47 SMARCA5 RABL6 CCNL1 STAG3 TARS1 TSHZ1 RRAGD HES1 CLASP1 ANKRD11 HLA-B EIF2AK1 SYNE1 DLGAP1 PODXL2 NFE2L1 SMARCA2 CDYL MAN1A2 MDH1 DYNC1H1 NCOA1 ATOSA CHD3 ITPRID2 TMX4 GABRG2 CSGALNACT2 UFL1 RASGRF1 KATNAL1 ERC1 CCDC91 CHD8 SETBP1 NAA15 NKTR CD63 CDC42BPA

Column: 41380_2019_563_MOESM11_ESM.xlsx-OMIM_AD_and_AD_Control-https_www_omim_org; 41380_2019_563_MOESM15_ESM.xlsx-Sheet1-Unnamed_1
Caption: To extend and validate the findings for ADNP in the olfactory bulbs (Table **S3**)  Supplemental Table S3
Genes (104): SYNE1 PTPRF HLA-B BPTF HYOU1 DONSON TRIO VPS13C IFT74 KIF1B ITPR1 KIF5C SYT1 ELP1 ANXA5 ADD1 PBX1 TSHZ1 HIVEP2 KCNMA1 CCDC88A UQCRB H1-4 MAOB ANK3 NSMF CALM1 RAPGEF2 HLA-A C3 CPLANE1 NUMA1 KIZ PRPF3 RPL10 NIN SMARCC2 CWC27 KMT2A DTNA ATRX VPS13D LPIN2 SETBP1 GABRG2 MSH3 LMAN1 PLEC RETREG1 GATM CEP290 AARS1 BLTP1 KCNB1 PHIP CAP1 HSPB8 PCNT ARCN1 CHD8 FH CEP104 ACADVL NR2F1 DST STAG3 CD44 FMR1 NAA15 TPM3 ASH1L ADD3 DICER1 STAG2 MACF1 SLC1A2 VCP CP SLC25A4 SLC30A9 APC ANK2 CHD3 ANKRD11 KAT6B CHD4 DYNC1H1 TRIP12 KARS1 STAT2 WASL SNX14 ARID1B PALLD ATN1 COPA PDE1C AHI1 HEPACAM KIF1A OFD1 SLC14A1 SMARCA2 ADNP

Column: 41380_2019_563_MOESM15_ESM.xlsx-Sheet1-Unnamed_2
Caption: causing mutations (~40% each, Fig. 2a, b) with 12 gene overlap (Fig. 2b,c, Table **S7**)  Supplemental Table S7
Genes (39): CHD3 SMARCA2 OFD1 KIZ WASL PCNT ADD3 KCNMA1 NIN KIF1A NSMF NUMA1 PLEC CEP290 STAG2 ANK3 TPM3 ATRX AHI1 ADD1 CEP104 APC DYNC1H1 KIF5C PHIP SYNE1 CCDC88A SLC30A9 PALLD KIF1B ADNP FMR1 IFT74 CALM1 CHD4 DST ANK2 MACF1 CAP1

Column: 41380_2019_563_MOESM15_ESM.xlsx-Sheet1-Unnamed_3
Caption: causing mutations (~40% each, Fig. 2a, b) with 12 gene overlap (Fig. 2b,c, Table **S7**)  Supplemental Table S7
Genes (1047): CNTN3 POLA2 APH1A TET2 RAB2A GABBR2 CACNA1C OFD1 CA6 SLC7A5 CBS ICA1 PRKN SYAP1 GPR139 BRAF CYP11B1 ACY1 TRIP12 CUL7 GRIA1 SCN4A HTR3C PDZD4 CADM2 TSPAN7 SDK1 MDGA2 PLCB1 MYO1A DEAF1 PHF2 KPTN BAZ2B SNX19 PCDH19 CAMTA1 RBFOX1 YEATS2 KIRREL3 FOXP2 LZTR1 GRID1 CYP27A1 DISC1 CHD1 TMEM231 FOXG1 AUTS2 SCN1A ATP1A1 PCDH11X DOCK1 PER1 EPPK1 MUC12 NFIX SYT17 BCL11A FABP5 FGFR2 NTRK3 RNF38 MNT AR SETDB2 ZNF407 P4HA2 SETDB1 TRPM1 SAMD11 FBXO40 HEPACAM DNAH10 UNC80 DLG4 CHRNB3 CLASP1 AGAP1 ARX PAK2 CREBBP ATP8A1 GRIP1 KCND2 ATRNL1 SLC45A1 GABRA5 SYT3 POMGNT1 VSIG4 GNAS OGT SMARCA4 PON1 NXPH1 CNTN6 DIP2C PREX1 TRIM33 VLDLR JMJD1C MBD1 RAI1 PCDH15 P2RX5 NIPA1 HECW2 CCDC88C KLF16 MYO9B HSD11B1 GABRB1 TM4SF19 FBXO15 CLSTN2 RIT2 KAT2B ALDH1A3 ITGA4 DLGAP3 AFF2 CDH9 EIF4E PDE4A RHOXF1 ASH1L GABRA4 SCN2A SPARCL1 STXBP5 GABRG3 DAGLA NR3C2 ADA VIP ZNF292 UTRN PHF3 ZNF827 CAMK4 GRIN2A NRXN1 RPL10 ACTN4 SCN5A DMD KMT5B SGSM3 ASAP2 TM4SF20 ARHGEF10 ARHGAP11B SLC25A39 NR1H2 EBF3 CAMK2B KCNJ10 SYT1 ADSL PRICKLE1 UBL7 GPC6 CDC42BPB NUP133 TBR1 POT1 SMARCC2 KCNJ12 RASD1 ATP10A XPC NRXN2 OTX1 SCN8A DPP4 QRICH1 SETD2 ARID1B CX3CR1 KATNAL2 SLC25A12 SRGAP3 ST8SIA2 IQGAP3 CHMP1A C15orf62 DYNC1H1 SPAST CUX2 UBN2 MYO16 EMSY ARHGAP24 EIF3G OXT NOS1 UBE3A AHDC1 DGKK SCN9A DRD3 MED13 CTNNA2 SETD5 SNTG2 OXTR KDM4C PCDHAC1 IL1RAPL1 DPYSL3 RAB19 LNPK PRKD1 CNTNAP3 AVP NACC1 RNPS1 PSD3 ITPR1 SLC6A8 GALNT13 PCCB LRRC1 PTCHD1 STXBP1 KHDRBS3 BST1 SLC30A3 GLRA2 UCN3 TGM3 VIL1 CNTNAP4 ARHGAP32 SRRM4 EGR2 NLGN3 PCDHA1 ADAMTS18 PTGER3 PACS2 GRIN1 MYO5A VASH1 MYH10 BIN1 GTF2I AHI1 CHD8 CLN8 IL17RA POMT1 MYT1L DCUN1D1 CD44 MAP2 ERBB4 UNC13A KIF5C CHRNA7 WDFY3 NCKAP5L TAF1C SLC29A4 NSMCE3 JAKMIP1 CRHR2 DOCK10 RPP25 WNK3 FMR1 NOS2 EPC2 GSTM1 KCNQ2 CNOT3 PIK3CG SLC7A7 PTPRC PDCD1 CACNA1F AMPD1 AGO1 BAIAP2 FEZF2 KCND3 ZC3H4 DAPK1 RBM8A NLGN4X NEXMIF FBXO33 GRIK4 IFNGR1 SLC33A1 GAD1 USP15 KIT ABCA13 NRCAM DDC RAC1 BICDL1 IMMP2L MYO5C NRXN3 AGMO KCNT1 IL1RAPL2 ELOVL2 PTEN GSK3B RELN PLAUR APBA2 HDAC8 TBC1D5 TCF4 IRF2BPL EN2 POU3F2 HDLBP NCOR1 SRD5A2 PDE1C ROBO1 ADRB2 GRID2 PRODH MOCOS NR1D1 HOXB1 WDR26 CACNA1D CNR2 TTI2 ASS1 CYFIP1 TSHZ3 MAGED1 MED12 ATP2B2 RHEB YTHDC2 TBL1XR1 ASTN2 KIF21B KIF13B CTNNB1 PCDHA11 RBM27 PTGS2 PTPN11 GRM8 SMAD4 BBS4 HLA-DRB1 H2AZ1 SLC22A15 CHRM3 SLC16A7 SLC39A11 SLIT3 PCCA LRBA NEO1 NLGN4Y PATJ MAPK3 GRID2IP ADARB1 RGS7 HS3ST5 AMBRA1 TLK2 DYDC2 MTX2 LEO1 PLXNA3 CNKSR2 LILRB2 TAOK2 MTOR MACROD2 MSR1 GABRA1 SLC35B1 ATXN7 SMARCA2 ESRRB PPP2R5D LRP2 SPP2 MYH4 DVL3 ADNP RAD21L1 UBE3B NRP2 CADPS2 PHIP AKAP9 HYDIN PCDHA2 FAM135B DNMT3A RERE MRTFB UBA6 SETD1B GATM XIRP1 DST OR2T10 CELF6 AFF4 CIMAP1D NEFL FLT1 MAOA CIBAR2 DLX2 POGZ IQSEC2 CLTCL1 TANC2 PRKCB SH3KBP1 GLIS1 SNAP25 GUCY1A2 DNAH3 ZNF8 KDM5C CCNK DAPP1 HLA-B IFNG SOX5 EEF1A2 HIVEP3 CDKN1B PARD3B CNTN4 AGTR2 TSC2 PPP1R3F ATG7 MCPH1 SMG6 NR4A2 CHST5 SLC6A1 ABCA10 OR52M1 MAPK12 SYNJ1 USP9Y BDNF CSNK1D HUWE1 RBMS3 SGSH GRIK3 CGNL1 FOXP1 CACNA1I SATB2 PITX1 GABRB3 NLGN2 CAMSAP2 GLO1 GDA CDH10 ESR1 MARK1 GRPR KCTD13 NLGN1 LAMC3 TRIO ETFB ALDH5A1 TBX1 BCKDK STAT1 F13A1 HDAC4 SYNGAP1 CHD2 GOLM2 DEPDC5 PINX1 KCNMA1 MTR TCF20 PLPPR4 BRINP1 GGNBP2 DPYSL2 EPS8 SIK1 ANXA1 NR2F1 EP400 SLC25A24 TAF1L AVPR1B PDE4B AGBL4 CCDC91 P2RX4 DMXL2 FABP7 PCDHA12 TSPOAP1 SLC6A3 SBF1 NAA15 CNGB3 GPHN JARID2 RB1CC1 GPX1 CD38 CIC TNRC6B TBC1D23 FAM47A ADCY5 GAP43 FGFBP3 GRM5 PLXNA4 RPS6KA2 SNX14 DHCR7 CASK HTR7 EPHB6 GPR85 TPH2 ARNT2 MAPK8IP2 MAGEL2 SRSF11 ELAVL3 UBR5 CACNA1B LRP2BP CDH8 TNIP2 HECTD4 SLC35A3 KANK1 RAB43 PPM1D KMT2E PER2 C4B SYNCRIP PRPF39 NFIA PCDHA10 MED13L HDC KAT6A TECTA NAV2 ZBTB20 CDH11 TDO2 NCKAP1 SYN3 SMC1A KMT2C CELF4 ELP4 HOMER1 VRK3 RAPGEF4 SLC1A2 SOD1 PAX6 TH PRUNE2 LAT SDC2 PRSS38 SYN2 KCNQ3 EXOC6 NAALADL2 CAPRIN1 MAL TSPAN17 BTAF1 HTR1B ACHE GIGYF1 AP1S2 CDKL5 FCRL6 CCT4 STYK1 MC4R ZNF385B GAS2 SHANK2 RAB11FIP5 CDH13 DLGAP2 GRIK5 CCNG1 ANK3 GADD45B PCDHA6 DRD1 MCC CACNA2D3 PCDHA5 TTN ZBTB16 MET KMO STX1A GPD2 CTCF PSMD12 ZSWIM5 HCN1 CBLN1 DDX53 XPO1 DIPK2A PCDH9 SLC4A10 SLC7A3 GRM4 DUSP22 PPP2R1B ZSWIM6 HRAS SLC25A14 PCDHA8 ACE KDM6A ERG CAPN12 HDAC6 SLC38A10 ALOX5AP PPP1R1B DNER SYNE1 ZNF626 HMGN1 LRPPRC SLC16A3 PTPRB UPF3B NELL1 DLX6 ADCY3 WASF1 CIB2 MEGF11 NIPBL KDM6B OPRM1 GPR37 COL28A1 DNAH17 LRFN5 FBN1 TERF2 BIRC6 RAD21 KRR1 THBS1 DDX3X UBR7 DOCK4 ESR2 ZNF18 WNT2 FAT1 CMIP CARD11 RNF135 PTPRT DVL1 AVPR1A NDUFA5 MBD3 CD276 ERMN RAB39B ILF2 LRFN2 SASH1 KCNJ15 DPP6 IL16 DAB1 ANKS1B TOP1 NCKAP5 CEP41 CSNK1E FABP3 HTR3A STAG1 GABRA3 WNT1 PCDHGA11 KCNB1 IL6 SLC12A5 DIP2A GRM7 KATNAL1 HNRNPH2 NFIB TAF6 EHMT1 EPHA6 COP1 ATRX CDK13 PLCD1 HLA-A SLC24A2 ATP1A3 THAP8 KRT26 PPFIA1 NPAS2 DRD2 TOMM20 LRRC4 APBB1 NUDCD2 MFRP ARHGEF9 CUL3 CHD5 NEGR1 TERB2 BCAS1 IL17A CHD7 DPP10 OTUD7A ZMYND11 SMC3 GABRQ SND1 SLC22A3 RORA KLC2 ST7 PACS1 OCRL EIF4EBP2 EPHB2 DNM1L ASXL3 DDX11 BRCA2 NBEA PCDHA7 PHRF1 SCP2 LAMB1 SCN7A FBXO11 ADK WAC FER GIGYF2 DYRK1A PIK3R2 CNTN5 KDM5B TRAF7 PCDHAC2 CACNA2D1 ATP6V0A2 ASPM TBL1X DLGAP1 RASSF5 KMT2A NINL ADORA3 SYN1 NRG1 YWHAE SERPINE1 ALG6 MSN CYLC2 SLC1A1 PXDN ARHGAP15 TMLHE PAFAH1B1 ERBIN DCTN5 FGA SEZ6L2 GNA14 ZNF713 SLITRK5 DLG1 SNRPN LMX1B SLCO1B3 ZNF774 APC OR2M4 CAMK2A DENR DIXDC1 PTBP2 FOLH1 TUBGCP5 ABAT PLXNB1 HERC2 LAMA1 GRIK2 PCDHA4 ANK2 CTTNBP2 IL1R2 KIAA1586 PLN NTNG1 SLC30A5 NSD1 USP7 TERT CEP290 CPT2 ZNF462 PCDH10 PECR TRAPPC6B MTF1 LZTS2 DMPK NTRK2 EML1 TNN C12orf57 FRMPD4 TAF1 AMT INTS6 CACNA1E ELAVL2 NUAK1 EFR3A TSC1 RIMS3 MEF2C MEGF10 SAE1 YY1 WDR93 DOCK8 SRCAP PAH KIF14 MCM4 PYHIN1 GAN MIB1 PRICKLE2 ANKRD11 ZNF548 ADORA2A CECR2 CNTNAP5 LIN7B HLA-G MECP2 ARHGAP5 SCFD2 CHKB CNR1 DHX30 DNAJC19 CPEB4 ODAD4 MBD6 GSN ABCA7 NIPA2 MYO1E KDM4B GALNT14 BCL2 MBD4 FRK SHANK1 TOP3B SHOX UPB1 PCDHA13 TCF7L2 CTNND2 TSN MEIS2 EXOC3 DLX1 DGKZ CADM1 EP300 FHIT TAFA2 SHANK3 MBD5 SUCLG2 HCFC1 OR1C1 HOXA1 HNRNPU ARHGAP33 SSRP1 SEMA5A RANBP17 CACNA1A ITGB7 ZWILCH SLC9A9 NOS1AP CSMD1 SLC25A27 PAX5 MBOAT7 ITGB3 KCNJ2 TRPC6 REEP3 CC2D1A CNTNAP2 NTRK1 CACNA1G CLSTN3 TBC1D31 USP45 CD99L2 VDR DOLK PCDHA9 CACNB2 ROBO2 TYR RIMS1 APP DYDC1 TPO NF1 MSANTD2 TBC1D7 EXT1 UNC79 MUC4 EXOC6B CDH22 DPYD CXCR3 PHB1 DIAPH3 AZGP1 SLC6A4 ASMT THRA LPL GALNT8 PSMD10 MTHFR BRD4 MAPK1 VPS13B CACNA1H GRM1 SIN3A CEP135 RPS6KA3 SETBP1 PRR12 MYOZ1 EXOC5 CUX1 KCNK7 AGAP2 RLIM KHDRBS2 ZNF517 PRKDC USH2A MAOB GNB1L UBE3C GRIN2B FGD1 PVALB DSCAM ARSD UBE2H HTR2A SLC27A4 TAFA3 PHF8 PCDHA3 RFX3 DCX GPC4 PTK7 DUSP15 SLC9A6 PEX7 ZNF559 PCDH8 TRAPPC9 OPHN1 MCM6 CHD3 PGLYRP2 ZNF804A SLC22A9 UPF2 HDAC3 LEP FAN1 CTNNA3 WWOX INPP1 STK39 PNPLA7 LRRC7

Column: 41380_2019_563_MOESM15_ESM.xlsx-Sheet1-Unnamed_8
Caption: causing mutations (~40% each, Fig. 2a, b) with 12 gene overlap (Fig. 2b,c, Table **S7**)  Supplemental Table S7
Genes (12): AHI1 SYNE1 PHIP SMARCA2 ATRX ANK3 ADNP CEP290 DYNC1H1 FMR1 OFD1 KIF5C

Column: 41380_2019_563_MOESM15_ESM.xlsx-Sheet1-Unnamed_9
Caption: causing mutations (~40% each, Fig. 2a, b) with 12 gene overlap (Fig. 2b,c, Table **S7**)  Supplemental Table S7
Genes (9): SMARCC2 SYT1 PDE1C MAOB HLA-A HLA-B CD44 KCNB1 SLC1A2

Column: 41380_2019_563_MOESM15_ESM.xlsx-Sheet1-Unnamed_10
Caption: causing mutations (~40% each, Fig. 2a, b) with 12 gene overlap (Fig. 2b,c, Table **S7**)  Supplemental Table S7
Genes (5): APC CHD3 ANK2 DST KCNMA1

Column: 41380_2019_563_MOESM15_ESM.xlsx-Sheet1-Unnamed_11
Caption: causing mutations (~40% each, Fig. 2a, b) with 12 gene overlap (Fig. 2b,c, Table **S7**)  Supplemental Table S7
Genes (17): ADD1 CAP1 PALLD KIZ WASL TPM3 IFT74 NUMA1 KIF1B CEP104 ADD3 NSMF PLEC CALM1 SLC30A9 STAG2 MACF1

Column: 41380_2019_563_MOESM15_ESM.xlsx-Sheet1-Unnamed_12
Caption: causing mutations (~40% each, Fig. 2a, b) with 12 gene overlap (Fig. 2b,c, Table **S7**)  Supplemental Table S7
Genes (5): CCDC88A NIN KIF1A CHD4 PCNT

Column: 41380_2019_563_MOESM15_ESM.xlsx-Sheet1-Unnamed_13
Caption: causing mutations (~40% each, Fig. 2a, b) with 12 gene overlap (Fig. 2b,c, Table **S7**)  Supplemental Table S7
Genes (7): CWC27 BPTF FH HIVEP2 KAT6B H1-4 ATN1

Column: 41380_2019_563_MOESM15_ESM.xlsx-Sheet1-Unnamed_14
Caption: causing mutations (~40% each, Fig. 2a, b) with 12 gene overlap (Fig. 2b,c, Table **S7**)  Supplemental Table S7
Genes (15): RPL10 SETBP1 KMT2A CHD8 NR2F1 TRIP12 ANKRD11 ARID1B HEPACAM ITPR1 ASH1L GATM NAA15 SNX14 TRIO

Column: 41380_2019_563_MOESM15_ESM.xlsx-Sheet1-Unnamed_15; 41380_2019_563_MOESM15_ESM.xlsx-Sheet1-Unnamed_18
Caption: causing mutations (~40% each, Fig. 2a, b) with 12 gene overlap (Fig. 2b,c, Table **S7**)  Supplemental Table S7
Genes (23): PHF3 PPFIA1 GGNBP2 CCDC91 APBB1 DLGAP1 CPEB4 GAP43 ARHGAP5 PRUNE2 NCKAP1 H2AZ1 MED13 UBR5 MAPK8IP2 UBE3C NAV2 MAP2 KATNAL1 HLA-DRB1 CLASP1 ROBO1 PCDHAC1

Column: 41380_2019_563_MOESM15_ESM.xlsx-Sheet1-Unnamed_17
Caption: causing mutations (~40% each, Fig. 2a, b) with 12 gene overlap (Fig. 2b,c, Table **S7**)  Supplemental Table S7
Genes (201): CNTNAP2 ZBTB16 DHCR7 MFRP ZSWIM6 PTEN MCPH1 TBX1 RELN ARX GRIN2B TSC2 NLGN4X KANK1 ADK FBN1 LRPPRC CHD2 NFIA NFIX MEF2C GPC6 CREBBP SCN1A CTNND2 PCCA RAB39B MTR NIPBL SMAD4 AUTS2 PTPN11 OCRL IQSEC2 FGFR2 RAD21 TTI2 GRIK2 CACNA1G FOXP2 KDM5C KCNJ10 SATB2 WWOX CBS ACY1 DMPK MED12 POGZ NRXN1 ALG6 CHMP1A SLC7A7 ABAT FOXP1 CASK RPS6KA3 BRAF TRAPPC9 POMGNT1 AP1S2 ZBTB20 PAX6 EHMT1 SHANK3 KCNT1 SLC1A1 KDM6B IL1RAPL1 RLIM GRIN2A UPB1 TSC1 KAT6A CC2D1A UBE3B PAFAH1B1 TSPAN7 SLC35A3 CHKB PLCB1 MTHFR EEF1A2 TCF4 PPP2R5D AFF4 PTCHD1 ALDH5A1 HCFC1 NLGN3 STXBP1 SMC1A BCKDK LAMC3 DNAJC19 BBS4 HDAC8 UPF3B LAMA1 HDAC6 KDM6A EP300 CTNNB1 DDX11 ZMYND11 MYO5A KPTN KCNQ2 DPYD UBR7 ADSL CAMTA1 CHD7 VLDLR PHF8 SPAST FOXG1 SYN1 SGSH PCCB RGS7 DEAF1 PCDH19 RAI1 POMT1 KIRREL3 DYRK1A SMC3 PACS1 C12orf57 TERT GRIN1 DDX3X NF1 NSD1 CCDC88C TPO SRCAP PECR NTRK1 ASPM MAOA CLN8 DMD SLC6A8 PEX7 ADA MBD5 ASS1 UBE3A TMEM231 SLC9A6 SETD5 PRODH LRP2 SLC6A3 OPHN1 SMARCA4 PIK3R2 MED13L TBC1D7 PAH CYP27A1 SCN8A HDAC4 GPHN HRAS TH GNAS FGD1 HOXA1 ATP6V0A2 HERC2 CTCF SCN2A SLC9A9 CEP135 HUWE1 HCN1 AGTR2 AMT TMLHE ASXL3 ARHGEF9 CACNA1F VPS13B GAD1 MAGEL2 DCX SYNGAP1 GABRA1 TBL1XR1 CDKL5 DMXL2 AHDC1 DOCK8 YWHAE MECP2 GRIP1 SLC33A1 AFF2

Column: 41380_2019_563_MOESM16_ESM.xlsx-AD_AD_Control-Shared_disease-driving_genes_mutations_with_cytoskeleton_genes_GO_020954_and_GO_020801
Caption: Supplemental Table S8a
Genes (20): CLASP1 ACOT13 ADD3 RAB6A KIF5C ARL8B GABARAPL1 MAPK8IP2 NUMA1 CACYBP AKAP1 TACC1 TAGLN3 PRPF19 ATP6V1D TPM3 NSMF KATNAL1 PALLD TARS1

Column: 41380_2019_563_MOESM16_ESM.xlsx-AD_AD_Control-Unnamed_3
Caption: Supplemental Table S8a
Genes (7): AKAP9 ALDOA PHACTR4 RIMS1 ADGRV1 CCSER2 ALMS1

Column: 41380_2019_563_MOESM16_ESM.xlsx-AD_AD_Control-Unnamed_4
Caption: Supplemental Table S8a
Genes (5): PKP4 MTUS1 SCYL1 ARL13B FER

Column: 41380_2019_563_MOESM16_ESM.xlsx-AD_AD_Control-Unnamed_5
Caption: Supplemental Table S8a
Genes (20): CAPN1 CUL7 RANBP1 CDKL5 KIFBP RPGRIP1L PHF1 SETD3 ABL1 KAZN ARPC2 RAB10 APC2 NF1 SSH1 CDK5RAP3 ABLIM3 JMY DYNLRB1 TMOD1

Column: 41380_2019_563_MOESM16_ESM.xlsx-AD_AD_Control-Unnamed_7
Caption: Supplemental Table S8a
Genes (532): JAKMIP3 CCSAP ADCY5 BCCIP PXK ACTG1 SMAD4 STK39 FSD1 CDK7 PTPN23 SRA1 SIPA1L3 TFPT SSH2 WIPF2 USP20 MAP6 KATNBL1 PRKCQ MMS19 CAMK2B CLU CHAMP1 RPS6KA2 KLHL12 CC2D2A CDK5RAP2 SWAP70 RAB11FIP4 IFT80 IFT140 DYNC1LI2 TRIP4 ORC2 TACC3 WDR47 PPP1R18 POC1B FLNC TOPBP1 BBS2 CDH5 TBL1XR1 AGBL5 PRNP ARAP3 CAMSAP1 KCNC1 CEP170B BCL2L1 TRIB2 HIP1R DRC9 CEP120 KLC4 KIF3B LATS1 CEP97 UBXN2B PDLIM1 CORO1C TERF1 CNOT12 CKAP5 NDC1 TRAF5 CFAP221 NEFM CIMAP3 KATNB1 AXL CGNL1 DDX11 TMEM214 WDR90 VPS4B WDR44 RIC8B ODF2L CCDC146 KIF13B CAPN10 RAB8A WAS IFT54 CEP162 ARL6IP5 MYL6 FLOT1 MPHOSPH9 MAPRE2 TNKS DDX60 GIPC1 KLHL42 PGM1 LRRC49 DYNC2LI1 FBXO25 CALCOCO2 HTT CCNA1 LEO1 NR3C1 IST1 RAD23A KIF16B DCTN2 SYNJ1 RAB27B RILPL1 DDAH2 EPB41L4B ALKBH4 RIGI ATG5 GMFG DNAH17 TUBGCP5 B9D1 MYO1D MYC CRK FKBP15 KLHL27 OGG1 CEP250 DYNC2H1 CCT2 RAD51D EMD LIMA1 TACC2 CAPN3 TBC1D7 GRIA1 HAUS1 MYOM2 ILK SNX6 KIFC3 RAB39B BBS4 FRG1 CC2D1A INVS MSN CCDC124 CLMN VPS16 SLC2A1 SHANK3 PRKCE PCGF5 AHNAK SLC8A2 RPRD1B SLMAP CDH8 FAM161A RNF19A YEATS2 FCHO1 WRN CKAP4 AKAP12 OPHN1 TBL1X CYLD CEP89 IQCB1 IFT81 TOPORS TBCK ATG14 AXIN1 CCT4 MYO5A ACTR1B NEFH GOLGA2 MICAL1 CPAP PJA2 NCALD PARVA DTNBP1 PXN PARP4 DAXX PIN4 TNNI3K SSNA1 LMO7 CDH9 ZFYVE19 EML5 RTTN FMNL1 KIFAP3 TTLL4 PPP1R12A STK38L VASP IQGAP1 FNBP1 ODF2 CDC42SE1 MPP2 NAV1 IRAG2 IVNS1ABP MARK1 WHAMM RHOBTB2 PHACTR3 JAKMIP1 CCDC28B TAOK2 STAG1 STARD9 PPP4R3A ANLN ARFGEF1 LRP8 MAD2L1BP BBS9 CDC27 CDK5 FRMD4B KCNQ2 RIMS2 CKAP2 EZR MPRIP DMD INTS6 HAUS4 TCP1 FANK1 DCXR PSMD10 NME7 BAG3 MAD1L1 TNNT2 DAG1 MFN2 RIF1 APBB1IP PIBF1 GNG12 POU6F1 NOSTRIN PLK1 FYB1 CIB2 ITSN1 VPS11 NOS3 TRIOBP KLHL4 DLG5 ALS2 FARP2 CNTROB RAN GBP2 AMOT DNAL1 COBLL1 MYH9 CILK1 RACGAP1 DRC2 SYN1 CIT MAPKAPK5 NICN1 TLK2 MAP7 MYH7B CEP192 ARHGEF10 ADGRB2 MYO6 LANCL2 NUBP1 HAUS6 WIPF1 HOMER2 BBS5 RAB3IP DNAH1 NEK6 MAST1 PDLIM5 PANX1 MAP3K11 BAIAP2 SH3PXD2A CTTNBP2 CLIP3 MYO1C CSPP1 MECP2 IMPACT KLHL22 MIB2 VCL DNAJA3 SPDL1 CIRSR CDH4 NUAK1 GDPD2 GEM ARHGAP35 LMOD1 PREPL INPPL1 ARHGEF18 TPGS2 KIF21A PEAK1 DCTN5 ATG16L1 FHOD1 DYNC2I1 CEP57 MAGI2 E4F1 PDLIM3 TIAM1 MAP9 TUBGCP4 PACSIN3 SAMD14 SFI1 TCHP STAU2 IFT88 RASSF7 H1-0 JUP TNIK SPAG8 JAK1 SMC1A DYNC1I1 MYO1E SPAST PTPN13 ALG2 PMS2 TADA3 ZW10 MAPK8IP1 NUDC HAUS3 TUBB3 TNS1 HSPA2 TLN1 DAAM1 REEP3 DENND2A VEZT GNAS MPLKIP CEP20 MYO1F MAPK14 DDX6 IFT22 UBR4 TTC28 MAPK8 CAPZA1 GSK3B RBBP6 RAB28 MYH10 ARHGAP32 TUBGCP6 CEP350 KIF6 EYA3 CAMSAP2 TRIM36 PARD3 KNTC1 PSKH1 HDAC3 NCKAP5L PFN1 RDX DAPK1 CTSH CEP19 FLNA SMC3 NSUN2 STIM1 FLT1 SIRT2 RILP UNC13A LYN PPL SESTD1 SAXO6 PAFAH1B1 MYO9B ADSS1 MDN1 SLF1 BCAS3 SSH3 WDR11 ATP6V0D1 SNX5 TBCE UACA TRIP10 TSC2 ANTXR1 CYFIP1 PDE6D DPYSL3 NFE2L2 APBB3 SNX10 CTSC INTU TRIM59 CDC7 ITSN2 KLC2 DHCR24 DNAJC24 MTSS1 IFT27 HNRNPK ARHGAP39 SPIRE1 LMNB2 UBXN11 TBCC YES1 CORO1A INO80 LRPPRC DLC1 DRC8 LCP1 PKN2 FLII CEP68 FRMD4A CDK16 TMOD3 RUVBL2 CDK10 MX1 TEK OPA1 HSF1 MAP4 KRIT1 PRKCI CDH10 HIPK1 VAMP2 WDR19 DVL2 CBX1 DIAPH1 ANKRD26 HAUS5 INPP5E TUBE1 PDE4B MAST2 MYCBP2 STOX1 TUBGCP2 BBOF1 UVRAG LIMCH1 EPB41L3 NEDD9 AP1G1 KPNB1 ARHGEF2 SLC1A6 CDH18 TRIM2 ODAD4 RAB5A MYLIP MYLK ROCK2 PLEKHH3 DBN1 CCDC6 PLK2 MAP4K4 AATF IFFO1 TSC1 ATG7 EFHC1 RANGAP1 FES CCT8 ACTN4 PIK3R4 MARCKS ZFYVE26 RMDN3 CTDP1 SHROOM1 NEFL KIF13A KRT222 TTLL3 BBS7 CRIPT ARL6 DNM2
